Paper: PMC6625392
Source: Rummagene, which extracts columns of genes from supplementary tables. Genes are given as human symbols even where the study used another organism, and not in the table's order.

Column: mmr-20-02-1039.nxml--Genes
Caption: For the detection of bone-related genes (**Table I**)  Primer pairs used in reverse transcription-quantitative quantitative PCRGAPDHOPGOGRunx2BSPOPNALPCOL1A1
Genes (6): GAPDH, COL1A1, OGN, TNFRSF11B, SPP1, IBSP
